Paper: PMC7162552 (part 2 of 4)
Gene lists read by software from the paper's tables and supplementary files (Rummagene). Names were converted to human gene symbols, whatever the organism studied; row order is not kept.

Column: pcbi.1007800.s009.txt--CHEA3_ENRICHR; pcbi.1007800.s006.txt--CHEA3_ENRICHR; pcbi.1007800.s007.txt--CHEA3_ENRICHR; pcbi.1007800.s008.txt--CHEA3_ENRICHR
Genes (1402): ZBTB26, ZNF557, FOXN1, TIGD4, HEY1, ZNF570, ELF4, ZNF772, ZNF98, ZNF177, ZNF266, ZFP14, ZNF343, SCRT1, ZNF502, ASCL1, ZIC2, ZNF586, SNAI2, RHOXF2, BSX, ZNF282, ZNF394, FOXR2, ZNF479, HOXC6, FOXO1, E2F2, ZNF550, MLXIP, NR4A1, HMG20B, IRF5, KLF17, GTF3A, HES6, ZNF438, GRHL3, ARID3A, ZNF436, MYB, BMAL1, ZNF716, ZNF680, HMG20A, TP53, RFX2, ZFP42, SETDB1, ZNF331, TFE3, HES7, SMAD3, VEZF1, ZNF500, FOXD4L1, ZNF578, ZFP91, CREB3L4, FOXJ3, MYCN, SMAD9, ERG, RELA, HOXA3, ZNF646, STAT5B, MEIS2, XBP1, KLF4, SP3, TFAP4, ZNF367, CREB3L3, SMAD4, ZNF775, NFXL1, HOXC4, ZNF766, ZNF136, TCF7L1, FOXN4, POU2F3, NCOA1, THAP6, HIF3A, REST, ZNF211, ZNF428, ZNF704, TERF1, ZNF334, FOXM1, ZNF678, ZSCAN29, ZNF195, RAX, AR, ALX1, ZNF169, ONECUT1, PRRX2, TEF, ZNF830, JUN, DACH2, ZSCAN16, ZSCAN10, ZNF174, ELF3, ZNF829, ZBTB7B, SOX8, ATF6, ZNF790, TFDP1, TFAP2E, ZNF782, ZFPM1, HBP1, ZNF18, KLF5, NR4A2, DMRTC2, GATA2, ZNF768, ZNF653, TAL2, SP140, ZNF821, FOXD4L5, SETDB2, ZNF644, ZFHX3, BARX1, DOT1L, ZNF239, TWIST1, ALX3, ZNF787, POU4F1, ZBED4, ZNF713, ZNF512B, MBD4, STAT6, ZNF582, ZNF623, TFAP2A, PRDM10, ZNF439, DZIP1, ATOH7, ZNF235, TFEB, RUNX2, ZNF621, ZNF430, ARID5B, TBX22, CBLL2, NFATC2, NR5A2, XPA, MEOX1, GATAD2B, TBX4, SP4, ETV7, MLXIPL, ZNF706, ZNF662, ZNF3, SOHLH1, ZNF679, ZNF222, SKIL, DUXA, FOXN2, FOXL2, KLF16, ASCL3, ZNF467, ZNF33A, ZNF823, ZNF540, GLI1, ZNF564, ZNF287, ZNF599, ZNF358, VAX1, ZNF527, ZNF460, IRX4, ZBTB32, CTCFL, TSHZ1, OTX1, SETBP1, ZNF407, RREB1, ZNF320, FOXN3, BAZ2B, SRF, MGA, ZFP92, ZNF548, LMX1A, SMAD5, NFAT5, CREBL2, FOXI1, RFX3, POU3F2, FOXO6, ZSCAN4, ZNF14, ESRRB, ZIC3, RORB, ZNF419, ZBTB6, ZNF202, MYT1, OLIG3, GBX2, ZIC1, ZNF619, LCORL, ZNF546, ZNF182, THAP5, DBP, HOXD12, ZNF487, ZNF32, TIGD5, JRKL, ZNF100, HES2, ZNF771, ZNF92, ZNF789, ZNF558, FOSB, SPIB, ZNF512, MESP1, ZNF25, ZNF385C, POU4F3, ZNF345, ZNF230, FLI1, FOXD4, ZNF658, ZNF484, ZNF444, ZNF184, ZIM3, NEUROG2, IKZF1, MAZ, ZIK1, TSHZ3, DPF1, AKNA, ZNF843, ZNF221, FOXD3, ZNF692, KLF1, BCL6, ZEB1, ZBTB17, ZNF273, MYF5, HOXB3, MAFB, GRHL2, ZNF93, POU1F1, ZNF248, NPAS4, ZNF311, KLF13, TFAP2B, FOXJ1, ZNF536, ETS1, ZFP57, TBX3, ZNF503, ZNF189, ZNF283, ZNF425, ZNF85, CRX, KIN, ETV3L, ISL1, PRRX1, ZNF618, EMX2, VSX1, YY2, ZNF682, ZNF837, ZNF543, MXD4, NFKB2, ZNF493, HDX, ZNF454, ZNF148, ZNF740, ZNF416, ZNF513, ZBTB34, ELF2, MYC, ZKSCAN2, ZNF576, NOBOX, ZNF510, ZNF652, HOXA5, ZNF160, ZIM2, ZFP37, SNAI3, NR2E1, SCRT2, ZNF596, ZBTB46, ZNF75A, POU6F1, HOXA1, TIGD3, HOXD10, ARX, BATF, PPARG, ZNF24, ZNF583, TFAP2D, ZNF516, ZBED3, ZNF668, GMEB2, CREM, ZBTB3, ZNF16, LCOR, ZBTB40, HMX2, ZNF83, ZMAT1, IKZF4, NFATC1, ZNF763, MAFK, ZNF226, ZXDA, ZNF384, ZNF511, ZBTB1, AKAP8L, ZNF33B, ZNF674, ESX1, ZFP90, HEY2, GFI1B, ZNF432, CXXC1, ZNF606, TFEC, ZNF597, ZNF875, ZNF717, SOX7, FOXL1, TEAD3, ZNF577, ATOH8, MXD3, MBNL2, ZNF541, ZBTB9, ZNF585A, CREB3L2, GATA6, ARNT, HIVEP2, PROX1, ZNF260, HEYL, ZNF575, ZNF254, GSC, ARID2, ZNF180, MSC, FOXH1, GMEB1, ZNF710, ZNF613, NR6A1, KLF10, LYL1, ZHX1, HAND1, NR1I2, GABPA, ZBTB16, ZNF423, ZBTB48, HMBOX1, FOXP3, ZNF529, GTF2IRD2, VDR, ZNF488, KLF7, BNC1, HOXA11, TBX2, NR2F2, ZNF274, WT1, ZNF208, ZBED2, SOX9, ZNF304, OLIG2, LHX2, HSF2, NFE2L3, ZNF783, ESRRG, ZNF268, ZNF385D, ZNF699, SOX4, DDIT3, KLF6, IRX5, ZNF207, PBX1, ZNF605, CDX1, ZNF554, SP8, HNF1A, ZNF133, MESP2, ZBTB11, SPDEF, SOX15, SIM1, IRF8, PHF21A, ALX4, ZNF518A, FOXQ1, ZNF831, MYF6, SOX11, OLIG1, ZNF587, ZNF749, FOXK1, ZNF689, RAG1, KLF3, ZNF347, HOXC11, DRAP1, ZNF398, ZBTB33, ZNF559, NFIX, CEBPA, INSM1, ZNF594, SIX2, BACH1, ZNF711, ASCL4, FOXP4, GLIS3, SREBF1, TP63, DMRT1, SREBF2, ZNF446, FOSL1, ZNF451, ZBTB24, ZNF449, FOXI2, ZNF845, FOXG1, FOXJ2, ATF5, HOXD4, TLX3, CPXCR1, EBF4, ZNF497, ANKZF1, TBXT, PRDM1, DLX1, ZNF524, SHOX, GCM2, IRX6, ZNF232, CBX2, THAP4, HOXA4, PBX4, ZNF780A, PDX1, SEBOX, KCMF1, FIZ1, STAT1, NRL, HOXA10, DMRT2, TEAD2, ETV4, GATA3, HOXB13, MEIS1, ZNF687, ZBTB35, ZSCAN5B, ZNF519, ZKSCAN4, ZNF142, ZNF761, FOSL2, ZNF532, HMX1, NKRF, SP7, MYSM1, SATB2, ZBTB39, TGIF2, HOXB1, ZNF354C, FEZF1, SPI1, CREB3, ERF, SP5, TBX10, POU5F1, SIX1, FOXS1, FOXK2, POU2F2, ZNF571, CASZ1, ZSCAN2, PRDM8, THAP1, ZNF718, ZNF234, ZNF471, HMGA1, GATAD2A, TFCP2, ZNF705D, ETV5, PRDM6, TBX15, ZNF19, GLI2, ZNF212, MAFF, ZUP1, EGR2, NFATC3, ZNF69, FEZF2, ZNF518B, HIC2, ZNF462, ZNF804B, PRDM16, ZNF107, MZF1, HNF4A, DPRX, HOXB2, PRDM12, PAX8, PRDM2, UNCX, ATMIN, ARGFX, CDX4, ZNF609, FOXF1, TBX1, ZNF354A, RELB, BARHL1, AHCTF1, NR2F6, PHOX2A, ZNF101, NCOA2, ZNF626, PRDM13, POU2F1, NHLH2, SOX10, RORA, ZSCAN5A, ZNF486, RFX4, SNAI1, SOHLH2, E4F1, DLX6, ZNF528, TBX21, DR1, GATA1, ZNF808, PLAGL1, HOXC8, ZNF292, ST18, TLX2, KLF8, MYBL2, E2F7, HMGA2, ZNF251, MSX1, ZNF526, IRX1, NFYA, ZNF302, ZBTB44, ZNF8, MBD2, EVX1, PRDM14, ADNP2, SOX2, ZNF408, PBX3, TRERF1, ZXDC, ZNF417, SIX3, BNC2, ZNF639, IRF2, TCF23, ZMAT4, CIC, ZNF319, ZHX2, SIX6, ZNF688, NEUROG1, HLF, NFE2, LHX4, ZNF777, DMRTB1, ZNF37A, ZNF616, ZBTB43, ZNF346, TCF7L2, MAX, TCF3, SOX13, IRX2, SP2, ELK3, ZNF155, TBX6, ZNF333, ZNF362, ZNF608, ZSCAN1, THAP11, ZNF30, ETV2, ZNF714, HOXC13, BMAL2, ZNF507, ELK4, E2F5, KLF15, EVX2, ZFP2, TERF2, ZNF780B, NR1H3, CTCF, ZNF219, ZNF276, PPARA, PAX6, E2F6, ZNF461, SOX5, ZNF703, NR2C2, BATF3, ZNF655, TCF7, IKZF2, DLX4, THRB, PATZ1, MEF2D, ZNF165, ZNF43, ZNF649, HOXA9, PKNOX2, ZNF580, MAF, FOXB2, POU3F1, ETV1, RAX2, SOX30, HOXC5, ZNF443, PITX3, ZNF491, ZFP1, SOX3, ZNF326, ZNF70, CEBPB, ZNF589, SOX14, NCOA3, ZNF84, LBX2, PRDM15, ZBTB47, LEUTX, CLOCK, ZZZ3, DLX3, ZNF786, ZNF114, KLF2, ZNF34, PAX7, ISL2, IRF3, THAP8, HES3, OTP, DPF3, MEOX2, ZNF615, ZNF485, TBX20, RBPJ, ZNF154, TPRX1, TBR1, ZNF664, MXI1, TIGD2, FOXC2, LHX6, GLIS2, HES1, ZNF335, RARA, ZNF440, ZNF17, GLI3, TEAD1, ZNF547, ZNF696, ATF2, PGR, ZNF45, NEUROD4, CREB1, ZNF665, LIN28B, ZNF418, SALL2, RARB, ZNF496, YBX1, CEBPG, ZNF846, TGIF2LY, NPAS2, ZFHX2, DACH1, VENTX, ZC3H8, CENPT, ZFP82, HAND2, ZNF565, DMRTA1, ZNF776, TCF21, ZNF660, ZNF708, CDX2, HELT, TCF24, ZNF20, RXRG, HOXA2, EPAS1, ZNF695, ZNF229, ZNF224, ZNF562, ZFY, CAMTA2, FOXA1, PLAG1, ZNF670, EMX1, ZNF35, ZNF552, ZNF267, ZNF420, ZFP3, THAP9, HMX3, NEUROD2, ZNF568, MYBL1, ZNF592, OSR2, ZFP62, NR3C1, ZBTB4, ZSCAN23, GSC2, RUNX3, ZNF805, ZNF26, ZNF277, VSX2, CDC5L, VAX2, SP100, SIX5, ZNF551, IRX3, JUNB, ADNP, ZNF22, THRA, ZNF236, CUX2, ZNF365, ZNF610, YBX2, ZNF555, ZNF701, STAT2, GZF1, MNX1, CAMTA1, PAX9, ZNF799, RBAK, EN2, ZFP41, MBD1, ZNF556, SATB1, SALL4, ZNF117, NR1I3, PHF20, LHX3, FOXO3, TGIF1, LMX1B, ZNF410, JAZF1, SOX18, ZNF431, NPAS3, ETS2, TRPS1, SOX17, ETV3, ZNF296, HES5, HOXC12, ZNF600, ZNF215, PPARD, ZNF445, HOXD11, REL, HOXB7, ZNF318, ZNF74, ZNF143, ZGPAT, TBX5, HOXD8, POGK, ZKSCAN1, ZNF514, GBX1, ZNF121, ZNF684, ZNF501, NEUROG3, ZNF585B, ZNF135, ZBTB25, ZNF442, ZNF572, FEV, ZNF625, BARHL2, ZNF483, ZNF90, PAX4, MEIS3, PLAGL2, ZNF284, ZNF337, ZNF140, ZNF57, ZNF7, ZNF138, ZBTB37, ZNF627, ZNF91, ASCL2, FOXD4L6, ZNF415, TCF12, ZNF681, ZNF433, KLF14, MYOG, YY1, ZBTB5, ZNF385B, HIC1, ZNF654, GTF2IRD2B, PCGF6, ZNF233, ZNF628, FERD3L, MSX2, RFX6, HOXB9, ZNF750, ZNF620, ZNF75D, ZNF746, FOXF2, JDP2, FOXD4L3, NFYC, ZNF697, SIM2, HOXA6, ASH1L, REPIN1, ZNF48, GLIS1, ZFAT, SNAPC4, EHF, GATA4, GRHL1, NANOG, ZNF200, RUNX1, NEUROD1, ETV6, TSC22D1, FOXO4, ISX, ZNF263, IRF7, ZNF429, ZBTB12, EBF1, ZNF80, STAT5A, ZEB2, NR4A3, ZNF316, MSGN1, NR1D1, ZBED1, ZNF675, FIGLA, ZNF227, DLX2, ZNF667, HOXD3, MEF2C, ZNF141, ZNF721, HOXD9, NFIL3, E2F8, ZNF836, PKNOX1, PRDM5, BACH2, NR1D2, ZBTB22, ZNF595, HSF4, TBX19, ZNF10, MXD1, ZBTB7C, ZNF2, DEAF1, MEF2B, PROP1, NRF1, ZNF12, ZNF350, ZNF275, ZNF774, ZNF383, PTF1A, HOXB4, RLF, STAT3, ZNF584, ZNF77, ZNF366, ESR1, ZNF468, HIVEP3, JUND, SPIC, ZNF396, ZNF286A, BCL11B, CREB5, MEF2A, NR2E3, HHEX, FOXE1, THAP3, ZNF280C, ZNF281, DMRT3, ZNF629, ZNF300, ZNF404, POU4F2, ATF4, NR0B1, RFX5, ZNF611, ZNF213, RFX1, ZNF569, PHOX2B, ZNF480, SRY, ZNF669, PBX2, POU3F4, PRR12, PREB, ZNF827, DBX1, ZFP28, DLX5, ZNF280B, HIF1A, PRDM4, OVOL2, FOS, TSHZ2, FOXP2, ZNF76, ZBTB20, ZNF521, ZNF598, NFIA, ZNF250, SOX6, NOTO, ZNF382, ZNF506, E2F4, ZNF490, IKZF3, DBX2, MYOD1, EN1, ZNF385A, MIXL1, LHX8, ZXDB, ZNF784, ZNF573, ZNF683, ZNF317, ZBTB2, BAZ2A, DMBX1, FOXB1, ZNF28, ZNF214, NEUROD6, HLX, ZNF257, TRAFD1, SLC2A4RG, ZFX, ZNF71, ONECUT3, ZNF672, ZNF691, ZNF764, MAFA, ZSCAN22, ZNF574, ZNF841, EGR3, TAL1, SP6, NFIB, KLF12, ZNF607, HSF5, SRCAP, ZNF517, ARNT2, KLF9, IRF4, DMTF1, ZNF676, ATF1, HOXD13, RXRA, SALL3, USF2, HESX1, LBX1, AHR, ZNF79, ZNF175, BARX2, TFCP2L1, FOXR1, IRF1, AHDC1, NR2F1, ZBTB7A, GSX2, FOXC1, ZNF747, ZBTB10, TEAD4, RARG, ZFHX4, AKAP8, THAP2, MECP2, E2F3, THAP10, STAT4, HOXB8, HOXC10, ZNF134, ZNF792, ZKSCAN5, MAFG, HIVEP1, FOXP1, SCML4, ZNF223, ZNF146, LHX5, ZNF530, ZNF256, LHX9, ZNF773, ESR2, MBD3, EOMES, PAX1, NPAS1, SALL1, ZNF132, CREB3L1, ZNF624, NR3C2, ZNF197, ZNF561, BBX, CEBPZ, ZBTB38, ZNF700, HOXB5, DRGX, ZBTB41, WIZ, NR1H4, RORC, ZNF324, ZNF671, ZNF804A, SHOX2, ZFP30, ZHX3, ZSCAN21, TFDP3, HNF1B, ZNF567, DMRTA2, FOXE3, PAX3, MYNN, HOXB6, ATF7, TCF15, RHOXF2B, ZNF181, ZNF470, ZIC5, OTX2, E2F1, ZNF280D, HES4, ZNF641, NR2C1, FOXA2, ONECUT2, ZNF81, PRMT3, PRDM9, HOXD1, SP110, ZSCAN12, ZNF677, ZNF391, TFAP2C, ZNF800, HOXC9, ZNF217, ZNF441, ZKSCAN3, SOX12, ZNF549, ZNF395, RXRB, SOX1, MNT, FAM170A, NFYB, EGR1, HNF4G, ZNF41, ZNF354B, TCFL5, AEBP2, SP1, RFX7, POU3F3, AIRE, NFX1, ZNF579, ZNF280A, POU6F2, ZNF414, PROX2, ZSCAN20, TBX18, CEBPE, TIGD7, RHOXF1, NFKB1, HOMEZ, KLF11, TLX1, ZNF705A, HOXA7, ZNF560, PITX1, ZFP64, PAX5, FOXA3, EBF3, ZNF44, ZNF426, GSX1, ZNF648, ZBTB45, TCF4, ZIC4, SOX21, ESRRA, ZNF124, MKX, ZNF707, GATA5, ZNF835, ZNF778, RBPJL, ZNF544, BCL6B, NFE2L1, ZNF205, PAX2, NFE2L2, NHLH1, MYT1L, ZNF566, ZNF791, IRF6, NFATC4, ZSCAN5C, SMAD1, ZSCAN18, ZFPM2, NR1H2, THAP7, ZNF253, ZNF99, ZNF793, CENPB, ZNF765, ZNF474, ZNF264, BATF2, ZNF563, TIGD6, GCM1, EGR4, OVOL1, SIX4, ELF5, ATF3, ZNF23, IRF9, MITF, PITX2, ZNF157, TGIF2LX, TFDP2, CUX1, FOXD2, MLX, TCF20, ZNF581, ZNF709, NR5A1, EEA1, ZNF341, ZNF473, GFI1, UBP1, LHX1, ZNF329, IKZF5, CREBZF, HOXA13, ZNF770, LEF1, INSM2, NFIC, BCL11A, USF1, TP73, ATOH1

Column: pcbi.1007800.s009.txt--CHEA3_GTEx; pcbi.1007800.s006.txt--CHEA3_GTEx; pcbi.1007800.s007.txt--CHEA3_GTEx; pcbi.1007800.s008.txt--CHEA3_GTEx
Genes (1586): REPIN1, ZKSCAN2, ZBTB3, ZMAT4, TGIF2LX, ZNF180, TFDP3, NOBOX, ZNF273, SCAND3, CENPS, SOX4, ZNF98, ATF6, TBX21, ETS1, ZNF354A, ZNF628, ZNF680, NR1I3, EGR2, ZNF552, ZNF280C, HAND1, HOXC11, ZNF346, SMAD1, FEV, ZNF594, RFX8, FOXO3, ZNF432, ZBTB24, HOXC4, UNCX, SHOX2, NFAT5, ONECUT2, CC2D1A, BRF2, TLX3, HOXB5, ZNF420, ST18, SP3, ZNF57, NME2, POU3F3, ZNF581, ZSCAN20, RHOXF1, ZNF470, BHLHE23, TOPORS, ZNF528, ZNF286A, CSRNP3, IRF9, VENTX, ZNF705A, ZNF534, AKNA, NFIX, ZNF705B, CENPT, ZNF433, GRHL2, THAP4, ZNF83, HOXB13, NFKB2, ZNF570, ATF2, JAZF1, MNT, NFX1, HOXD8, HES7, PAX2, ZNF500, TCF12, ZNF74, SOX14, ZNF875, ZNF692, ATF3, ZNF485, PIN1, ZNF230, SOX18, TIGD1, TGIF1, SOX7, SP100, ZNF630, NR2C2, MEOX2, INSM2, GTF2IRD1, PAX6, ZFY, LHX9, LHX6, ZNF487, RUNX3, MYC, ADNP2, ZNF146, ZNF169, ZNF582, DMBX1, DOT1L, PAX8, ZNF879, ZNF672, SP110, ZNF133, SMAD3, PATZ1, ZNF624, GATA6, SP4, CSRNP1, MSC, MYBL1, RHOXF2, SREBF1, ZBTB35, ZNF576, OVOL3, ZNF480, E2F5, ZNF705G, NKRF, BCL11B, GABPA, MAF, ZNF518A, GATA1, CXXC1, ZNF559, ELF3, ZNF573, TBX1, MYRF, ZNF365, ZNF691, TFAP2E, KCMF1, HES5, IRF1, ZIC5, HOXA9, RBSN, SNAI2, POU5F1, ZNF558, ZBTB6, ZNF462, E2F3, DACH2, SPDEF, ZNF497, ZNF239, ZNF627, ZNF618, BAZ2B, HOXA10, MSX2, ZNF213, NR3C2, MYT1, ZSCAN22, BACH2, ZFX, MYOD1, DNMT1, TCF23, ZNF257, ZNF707, HBP1, HOXB6, ZUP1, ZNF580, TFEB, HOXA6, FBXL19, HOXC6, MNX1, MAFG, BHLHE40, ZNF830, ZNF233, ZNF736, HMG20B, EGR4, ZNF184, TBX15, TIGD7, OLIG1, DLX3, LTF, ZNF850, TERF2, DMRTB1, TBX6, ZNF660, PROX2, PRDM4, ZNF579, E2F6, MSGN1, MLX, ZNF655, THAP12, HOXC10, TBX2, ZNF644, SOHLH1, DBP, ZNF436, POU2F3, NCOA3, CSRNP2, ZNF777, BCL6, FOXP3, ZNF749, ZNF606, NFIL3, ZNF605, ZNF566, ZNF280A, NR1H2, ZNF69, MAFF, ZNF354B, LEUTX, HOXB7, ZNF585B, JUNB, ZNF136, NFATC4, FOXJ1, PRRX1, TAL2, ZNF397, ZNF415, GPBP1L1, PRDM1, CEBPG, EBF1, ZNF407, ZNF490, HMG20A, FOXI3, BMAL1, TBXT, RORA, HEY1, PHF20, ZBTB49, RORC, LHX8, BHLHE22, DMRT2, DZIP1, DR1, ZNF554, ZNF410, NFE2L3, TCF24, SOX13, KLF5, ZNF865, ZNF517, FIZ1, DMRT1, GTF2IRD2B, ZNF394, TBP, TTF1, HOXC12, ZNF114, TSC22D1, SIX3, NR1H3, ERF, AR, HNF4A, DMRTA1, VEZF1, ZFP3, ZNF600, TFCP2L1, TAL1, MKX, RXRB, ZNF382, KLF12, ZNF333, ZBTB20, CENPA, KLF3, TFEC, XPA, ZNF311, BATF3, ARID3B, KLF9, MBD4, GZF1, ZBED2, IRX6, ZNF560, MAFK, HESX1, ZFP90, SNAI1, ZBTB17, E2F4, ZNF568, ZNF771, SP8, NEUROD2, NEUROG2, BACH1, ZNF586, DBX2, ZNF445, UBP1, ZNF550, ZNF280D, FOXO6, CUX1, SALL4, ZNF835, ZNF76, YY2, GATA2, TCF7L1, ZNF679, ZNF706, THAP11, KLF13, ZNF358, PRDM12, RFX6, ZNF625, PAX4, ZNF383, ZNF675, ZSCAN5C, ZNF48, ZNF792, ZNF138, MEIS2, HOXB4, RAX2, GATAD2A, MBD1, BPTF, ZBTB37, BCL11A, GLMP, L3MBTL3, TFCP2, ESR2, MBNL2, ANKZF1, ARNT, IRX4, ZNF681, SON, NANOG, CCDC17, DNTTIP1, TET2, SKI, HOXC13, YY1, FOXG1, HOXD4, ZFP30, MEF2D, FOXF1, ZNF507, KIN, NR4A3, SRY, ZNF322, ZNF385B, FOXD4L3, DPF1, CUX2, ZNF12, ZFP69, ZNF629, NRL, SETBP1, ZNF519, LIN54, ZNF816, TGIF2LY, ZNF347, SETDB1, HOXD13, ZSCAN29, ZNF479, ZBTB26, ZBTB8A, ZNF33B, ZNF93, ZNF852, MYPOP, DMRT3, MESP2, PRDM6, SCRT2, NOTO, MBD6, SNAI3, ZNF750, ZNF569, GLI2, ZNF385A, ZNF705D, ZNF763, HAND2, ZBTB10, ZNF37A, GSC, ZNF143, ZNF793, MLXIPL, ZNF646, SP140L, ZNF583, DMRTA2, TIGD4, HNF1A, BMAL2, ZNF516, EN2, GRHL1, ZNF503, EVX1, CARF, ZSCAN16, HSF2, TSHZ3, ZNF512B, MYCN, LCORL, ZIM3, SOX10, ZNF121, HMGN3, KAT7, ZNF319, MTERF3, ZNF85, ZNF250, TBX22, NPAS2, GLYR1, SMAD4, ZNF177, HOXA11, PURG, ZNF721, EGR3, ARID3A, RFX7, HES2, CEBPA, CTCFL, FOXO1, PA2G4, GSX1, PURB, DMRTC2, TIGD2, IRX1, ZNF362, DUXA, KMT2A, HOXA2, ESRRG, OVOL2, SKIL, ZNF529, ZNF513, ZNF701, ZFP37, ZNF165, ASCL1, ZNF578, MAFA, ETV3, PAX1, TFAP2C, ZNF891, TBX3, ZNF764, NR1I2, BARHL1, FOXP1, TCF4, TBX20, ZNF653, KLF11, HES1, IRF6, ZNF708, THRB, TP63, TCF7L2, ZNF614, TIGD3, ZNF596, PCGF6, ZNF296, ZNF337, ZNF260, ETV3L, ZNF75D, FOXD1, DPF3, PRDM10, ZBTB47, SREBF2, RBAK, ZNF426, ZBTB45, ZNF253, ESX1, RARG, ZNF350, ZNF888, ZNF613, ZNF574, SIM2, HSFX1, SCML4, RXRA, ZNF469, ZNF665, ZNF222, OTX1, CTCF, ZNF474, ZXDB, FOXE1, PHF1, ZNF496, CPEB1, CREB3L3, CREB3, ZNF451, ZNF567, ZNF669, STAT4, FOXL1, TCF21, RFX2, RAG1, HEY2, RLF, ZNF431, IKZF1, BNC1, TWIST2, NEUROD6, CENPX, SOX1, ARGFX, ZNF100, BATF, MYSM1, ZNF366, TIGD5, ZNF274, ZNF10, THRA, LCOR, L3MBTL1, ATF5, ZNF704, E2F1, ZNF841, ZNF417, HOXC9, ZNF419, TCF3, HOXD3, ZNF408, ZNF425, RAX, ISL2, FIGLA, ZNF607, SLC2A4RG, TSHZ1, ZNF714, ESRRA, FOXN2, ZNF737, ZSCAN18, ASCL2, LHX4, ZNF20, ATMIN, NR1H4, TEF, HOXB3, SMAD9, ZNF395, ZNF219, HSF1, ATF6B, ZEB2, FOXP2, ESR1, ZNF428, ZNF99, ZNF367, ZNF808, EHF, ETV1, NR0B1, ZBTB7C, ZBED3, ZNF267, ZNF439, ZBTB22, ZBED5, HOXB8, ZNF35, SETDB2, ZNF774, AEBP2, IRF2, DLX1, ZNF423, ZNF214, MSANTD1, DLX4, ZNF18, ZNF598, ZNF616, ZNF648, NFIB, ZNF483, NFE2L1, SAFB2, ZSCAN32, TMF1, ARID5A, ZNF703, ERG, USF3, FEZF1, GBX2, ZNF157, IRX3, IRF5, RORB, ZSCAN9, ZNF446, ZBTB32, SRF, EBF2, HHEX, ZBTB42, RFX5, THAP7, POU5F2, BATF2, DRGX, ZNF300, ZNF687, CREB3L4, SOX8, ZNF623, ARNT2, ZNF549, ZNF343, ZNF23, ZNF227, ALX3, ZNF304, EBF3, ZNF292, WT1, ZNF7, ZNF688, ZIK1, ZBED11, ZNF224, NR2E1, KLF16, ZNF182, PRDM9, CEBPZ, ZGPAT, ZSCAN12, ZNF814, ZNF416, ZBTB4, ZNF385D, EGR1, ZNF221, ZNF746, ASCL3, DRAP1, MTF2, SP2, LHX2, ZNF575, ZNF506, ZNF713, ZNF724, ZNF526, NFATC3, MYT1L, ZNF536, EPAS1, MAFB, FOXE3, TWIST1, ZKSCAN5, ZNF320, ZNF341, HMGA1, MTERF4, SKOR2, ZXDC, POU3F1, TFDP2, FOXB2, GCM2, ZIC3, FLI1, ZNF318, TBX19, PRRX2, ZFP2, GATAD2B, ZFP82, ZNF3, RARB, MYCL, SOX17, HSFY2, LHX3, ELK3, ZNF654, ZNF844, MSANTD4, ZNF527, ZNF621, ZBTB2, TCF15, TP73, JDP2, AEBP1, HOXA1, HLX, SOX30, MSX1, HES4, ZNF512, HOXB9, FOXN4, DMTF1, TEAD1, ZNF717, GRHL3, OVOL1, ZNF620, ZBTB5, MYF6, SRCAP, OSR2, MAX, RFX1, THAP3, OTP, MGA, CREB1, ZNF626, PPARG, FERD3L, TFE3, NHLH1, IRF7, ZNF44, PHOX2B, FOSB, ZNF821, FOXJ3, MYBL2, SPEN, ZNF571, GFI1, CREBL2, FOXA2, ZNF804B, TLX2, ZNF80, NR2F1, CHAMP1, ZNF510, FOXN1, ZNF709, ZNF789, ZNF501, ZNF287, ZNF19, ZNF266, ATOH8, BSX, MSANTD3, MECP2, ZNF175, PROX1, LBX1, DPRX, ZNF275, CXXC5, ZNF778, INSM1, ETV2, PHOX2A, ZNF215, TRERF1, ZNF444, ZNF562, ZFHX4, LIN28A, ZNF544, PBX4, ZNF223, ZFP91, POU3F2, RFX3, HNF4G, NANOGNB, KLF10, TPRX1, LIN28B, ZNF30, ZNF251, FOXD3, ZNF124, TIGD6, AKAP8L, ZNF729, ZNF181, ZNF141, ZNF140, ZNF732, SOX3, BHLHE41, FOXR1, SP9, SP5, ZBTB21, SPZ1, ZBTB7B, THAP6, CAMTA2, SATB1, SHOX, ZNF813, ZNF564, ZNF160, PITX3, NR1D1, CEBPB, HIVEP2, MITF, SALL2, YBX3, ZNF599, STAT5B, VSX1, ONECUT1, RFX4, ZSCAN5A, TGIF2, JUN, ZNF208, MYNN, ZFP41, ZNF443, ZNF557, POU6F1, ZNF385C, RREB1, HMBOX1, PKNOX2, ZNF532, PAX9, ZNF530, GLIS2, ZNF727, ZSCAN10, GLIS3, ZNF256, CPXCR1, E2F7, ZNF449, MYF5, TLX1, E2F8, RARA, ZNF335, MXD3, SOX6, ZSCAN25, ZBTB11, CBX2, ZNF154, TBX18, ZNF134, ZNF671, NAIF1, ZNF700, PAX3, ZNF883, ZZZ3, ISL1, ZNF845, KDM2B, ARHGAP35, MXD1, SIX1, HOXC5, E2F2, POU6F2, ZSCAN5B, ZFP42, ZNF414, ZNF853, HIC1, TFDP1, ZBTB34, ZNF283, ZNF674, NPAS4, POU5F1B, NR4A1, ZNF768, NR3C1, HEYL, ZNF155, GATA5, FOS, FAM170A, ZNF565, ZNF667, ZKSCAN8, ZNF345, SMYD3, LMX1B, ZNF551, ZSCAN4, POU4F1, ZFAT, ADNP, TET3, TBX10, PRDM16, ZNF726, ZNF396, ZNF334, KLF1, ZNF697, ZBTB40, ZBTB18, ZNF827, ZNF676, TRAFD1, RBPJ, ETV4, ALX1, KLF17, ZNF234, USF2, ZNF597, RBPJL, SPIB, ZNF492, ZNF546, JRK, ZNF236, ZNF662, HMX2, SOX11, ZNF101, NR2F6, HOXA5, ZNF682, ZNF589, MTERF2, TBPL1, ZNF790, ZNF440, THAP2, ZNF775, ZBTB12, DDIT3, FOXL2, CREBZF, EEA1, FOXJ2, TFAP4, NANOGP8, ZFP1, ZNF730, L3MBTL4, ZNF264, TET1, ZNF800, SNAPC4, ZBTB38, YBX1, NR6A1, RUNX2, ASCL4, ZNF609, ARID2, ZNF225, GTF2IRD2, ZNF837, ZNF878, RHOXF2B, ZNF829, ZNF41, ZNF805, GSX2, SALL1, ZNF254, SKOR1, MEIS1, GLI4, MECOM, THAP1, SOX2, CREB3L2, PAX5, DLX5, CEBPE, ZNF584, STAT6, HOMEZ, NFIC, RELA, BBX, HOXD10, ZNF524, PDX1, ZNF784, ZNF615, HOXA7, ZNF43, OLIG3, ZFP14, ZNF460, OLIG2, ELF2, DBX1, ZFP92, ETS2, MEF2A, HIVEP1, HIF3A, IKZF5, ZNF761, TRPS1, NFYC, PHF21A, PURA, PLSCR1, NEUROD4, FEZF2, ZNF75A, TERB1, ZNF22, IKZF2, NFATC1, ZNF107, ZNF70, NFYB, ESRRB, ZNF831, ZNF555, THAP9, HOXB1, ZNF787, MTF1, ZHX1, HMX3, JRKL, CREB5, MLXIP, USF1, FOXN3, TEAD2, PKNOX1, ZNF699, GTF2B, STAT1, ZNF117, MBD3, BNC2, SMAD5, FOXD4L1, NEUROG1, PITX2, ZNF148, GATA4, PRDM15, ZNF525, ZNF785, ZNF484, HINFP, ZNF324B, POU3F4, ZNF765, ATF7, ZFPM1, ZFPM2, SOX12, TERF1, REST, SATB2, ZNF880, MZF1, CXXC4, ZNF471, SAFB, ZNF195, HOXA13, ATOH1, ZNF766, ZNF324, ZNF232, ZGLP1, NR5A1, HELT, ZNF429, ONECUT3, PTF1A, FOXB1, ZNF786, PEG3, ZNF710, ARID3C, ZNF540, EVX2, ZNF548, VAX2, PLAGL2, ZNF33A, PBX2, CREB3L1, LYL1, ZNF610, FOXR2, NR2F2, ZNF836, MEF2C, GFI1B, ZNF197, AHR, ZNF398, ZNF587B, ZBTB48, ZXDA, LHX5, POU2AF1, ZSCAN31, MYOG, ZNF91, ZNF467, AHCTF1, ZNF652, ZSCAN21, ZIC1, TEAD3, RXRG, NFYA, IKZF4, THAP10, PPARA, HSF5, SPI1, ZNF461, ZNF16, ZNF212, HSFY1, TBX4, ZNF773, HOXB2, ELF1, ZNF649, ZBTB33, DEAF1, CDX1, ZNF543, ZEB1, FOXF2, ZNF90, ZFP28, FOXO4, ZNF205, ZNF791, ZNF799, THAP8, ZFP62, TEAD4, DLX2, ZNF772, ZNF587, BARX1, CRX, NRF1, ELK4, ZSCAN23, ZNF207, ZNF511, CHCHD3, STAT2, KLF7, CASZ1, ZNF77, ZNF747, POU4F3, ZNF695, POU1F1, FOXK1, ZBTB39, NHLH2, ASH1L, PRR12, STAT3, ZBED1, ZNF430, FOSL2, SNAPC5, ZKSCAN3, EMX1, PROP1, HOXD1, ZNF66, ZNF770, ALX4, ZNF502, SP6, ZNF804A, ZNF92, ZNF454, ZNF577, ZNF26, PPARD, ZSCAN30, PRDM5, GPBP1, ZNF317, FOXM1, TFAP2D, CAMTA1, TP53, KLF15, FOXC2, AKAP8, HMX1, IRF8, STAT5A, HOXD9, MEOX1, ZNF611, ZNF211, ZNF34, ZBTB44, GSC2, JUND, ZNF780A, RELB, ZNF404, NFATC2, ZMAT1, NPAS3, ZNF24, PBX1, ZFHX2, POU2F1, GLI3, IRF4, ZNF486, ZNF263, ZNF217, ZNF521, POGK, ZNF235, ELF4, MEIS3, ZC3H8, ZNF418, HSF4, ETV5, POU2F2, ZIC4, ZNF561, HOXD12, ZNF776, ZNF132, NR5A2, ZNF592, TSHZ2, ZNF331, ZNF677, NPAS1, ZNF391, ZNF572, GBX1, FOXI1, ELF5, ZNF189, HIC2, ATF4, WIZ, ZNF473, ZNF112, EBF4, GLIS1, BAZ2A, ZIM2, ZFP64, ZNF735, ZSCAN2, ARID5B, ZNF282, FOXD4L5, ZFHX3, ZBTB43, ZNF329, HIVEP3, ZNF619, ZNF608, GCM1, MYRFL, NR4A2, ZNF438, ATF1, DLX6, SNAPC2, ZNF518B, ZNF689, MTERF1, CBLL2, ZBTB46, LEF1, FOXA3, ZNF25, THYN1, TFAP2A, MXI1, ZNF684, SOX15, KDM2A, CREM, ZNF84, SALL3, ARX, PRDM14, HOXA4, PRDM8, TBX5, HLF, KLF4, FOXQ1, EOMES, ZNF32, NFXL1, SOX21, ZHX3, GTF3A, NFE2, KCNIP3, PBX3, FOXC1, TCFL5, VSX2, ZBTB7A, SGSM2, NFIA, NR2C1, CDX4, FOXP4, ZBTB14, SIX4, REXO4, NFE2L2, SP7, ZNF268, ZNF846, SOX9, NACC2, XBP1, LMX1A, PGR, ZNF442, SPIC, ZNF668, SIX6, ZNF142, ZNF316, ZNF79, ZNF491, ZSCAN1, HIF1A, MBD2, ZNF248, ZNF683, NCOA1, ZNF200, AIRE, ZBTB8B, ZNF641, FOXD4, NCOA2, ZKSCAN1, ZHX2, HES3, TBR1, CENPB, KDM5B, HDX, ZFP57, PITX1, ZNF728, ZNF326, NEUROG3, SIX2, ZNF174, TCF7, IRX5, ZNF14, FOXH1, HOXA3, GMEB2, ZNF782, KLF8, SIM1, PRMT3, CIC, FOXD2, NFKB1, ZNF718, FOXD4L4, ZNF202, ZNF585A, ZBED4, ZNF541, BARHL2, SIX5, BHLHA9, ZNF468, CDC5L, ZNF860, ZBTB25, MIXL1, ZNF281, ZNF823, NEUROD1, PRDM2, ZNF71, ANHX, ZNF780B, ZNF664, REL, OSR1, BCL6B, RBCK1, ZBTB9, ZNF783, PRDM13, ZNF277, SOHLH2, ETV7, ELK1, VAX1, NR1D2, TFAP2B, THAP5, ASCL5, AHRR, FOXA1, ZNF354C, ZNF639, ZNF302, BARX2, GMEB1, ZNF493, ZKSCAN4, HOXC8, ZNF226, TBPL2, FOXI2, FOXS1, ZNF514, TCF20, ZNF563, PLAG1, ZBTB41, IRX2, ZNF81, AHDC1, ZBTB1, KLF6, ZIC2, CGGBP1, RUNX1, ZNF843, HOXD11, ZNF678, FLYWCH1, ZBTB16, GATA3, SOX5, ZNF716, KLF2, LBX2, ZNF45, HES6, ZNF441, MAZ, PAX7, ZNF740, FOXK2, EN1, HMGA2, ZNF384, ETV6, ZNF135, ATOH7, ZNF276, ZFP69B, ZKSCAN7, MYB, ZNF28, ZNF285, PREB, FOSL1, MXD4, SP1, VDR, CLOCK, CDX2, ZNF17, SP140, ISX, ZNF696, ZSCAN26, ZNF711, MEF2B, ZNF284, MESP1, YBX2, IRF3, CEBPD, ZNF547, GLI1, E4F1, BHLHA15, SCMH1, PLAGL1, ZNF556, IKZF3, POU4F2, OTX2, EMX2

Column: pcbi.1007800.s009.txt--CHEA3_LITERATURE; pcbi.1007800.s006.txt--CHEA3_LITERATURE; pcbi.1007800.s007.txt--CHEA3_LITERATURE; pcbi.1007800.s008.txt--CHEA3_LITERATURE
Genes (164): TFAP2C, HOXB4, ELF5, STAT5A, PPARD, FLI1, TCF4, MNX1, HSF1, TCF7L2, SOX17, IRF8, AR, CDX2, ZIC3, CREM, TEAD4, FOXA1, ESR2, MEF2A, RELA, CREB1, E2F4, NANOG, ERG, PPARG, RUNX1, GATA3, HOXC9, JUND, PRDM16, VDR, MEIS1, FOXM1, KDM5B, ELK3, PBX1, MITF, TET1, DMRT1, FOXO3, MYCN, HOXA2, ESRRB, TCF7, PDX1, FOXP1, E2F7, HOXD13, BCL6, MTF2, RUNX2, GABPA, GBX2, NFE2L2, CEBPD, ETV2, SALL4, THAP11, BACH1, HNF4A, MYC, ELF1, NFIB, KLF4, GRHL2, SRY, MYBL2, SPI1, GFI1B, WT1, TP53, TBX3, ZNF274, JUN, TCF21, REST, MYBL1, BCL11B, SOX11, TFEB, TCF3, SOX2, EGR1, KLF1, TAL1, CUX1, ATF3, HOXB7, CEBPA, ZFP42, ZNF217, NR3C1, EOMES, LYL1, ELK1, E4F1, FOXP2, IRF1, SMAD4, ETS2, NR4A2, TBP, TBX5, STAT1, GATA6, FOXP3, SOX9, STAT6, TFAP2A, DLX4, KLF2, RARB, RBPJ, SRF, PRDM5, ZNF263, THRA, RARA, SMAD1, SREBF1, STAT3, GATA2, SREBF2, RARG, CLOCK, FOXO1, FOXA2, MECOM, POU3F2, IKZF1, NR1H3, YY1, SMAD3, PRDM14, GATA4, POU5F1, CRX, SALL1, POU3F1, STAT4, ZNF652, HIF1A, NR1I2, SETDB1, ETS1, OLIG2, KLF5, GLI1, DACH1, NR0B1, ZFX, TP63, RXRA, CTCF, AHR, MYB, CEBPB, ARNT, PAX6, ESR1, E2F1, NEUROD2, GATA1

Column: pcbi.1007800.s009.txt--CHEA3_ReMAP; pcbi.1007800.s006.txt--CHEA3_ReMAP; pcbi.1007800.s007.txt--CHEA3_ReMAP; pcbi.1007800.s008.txt--CHEA3_ReMAP
Genes (297): MAF, SPIB, TCF12, NR2F1, FLI1, TCF7, PPARG, RELA, BRF2, HINFP, EGR1, NCOA1, PKNOX1, RBPJ, ELK1, FOXO1, FOXP1, ELF5, ZZZ3, HNF1B, STAT2, ZHX2, BCL6, KMT2A, ETV1, NR2F6, CEBPD, MYOD1, TEAD2, NFE2L1, TERF2, EOMES, MITF, FOXP2, GABPA, CEBPZ, KLF3, USF1, ZC3H8, MYBL2, AR, ZKSCAN1, PRDM1, ATF2, BACH1, ZNF143, ESR2, MXI1, ZBED1, AHR, RXRA, MAFB, ZNF740, MBD2, GFI1B, THAP11, NR2C2, PAX6, TCF4, ERG, RARA, EPAS1, TP53, SMAD4, ETV4, THAP1, MAX, HOXB13, SIX5, NEUROD1, FOXA1, NCOA2, NANOG, PDX1, ZNF92, ZNF274, IRF9, ZEB2, NFE2, FOXK1, MBD3, SOX6, GTF2B, HNF4A, SREBF1, RFX2, NFYB, ZNF263, NFIC, TFAP2A, BCL11A, SRF, LHX2, NCOA3, ATF7, SATB1, ZBTB16, MNT, TBP, ONECUT1, HNF4G, ZNF318, EBF1, TFDP1, ZNF207, CEBPA, HMBOX1, ZNF766, SNAPC4, ZNF589, ZHX1, KLF13, STAT5A, HOXA9, STAT3, FOXK2, NRF1, SMAD3, CBX2, CDX2, ZNF335, TEAD4, USF2, SP4, ZEB1, JUND, SPI1, BMAL1, ZFX, RFX5, CREM, NFKB2, BATF, ARNT, E2F5, CREB1, SNAI2, KLF1, NME2, SOX10, STAT1, CTCFL, ATF3, KMT2B, FOSL1, HIF1A, FOS, ZNF584, CTCF, ATF4, ATF1, PCGF2, RUNX3, HMGN3, MAFG, GLYR1, MEF2A, OVOL2, ZNF592, GATA4, E2F6, HOXC11, MAFK, IRF1, KLF9, HHEX, MEIS1, SOX13, HES1, GATA2, E2F1, MEF2C, BHLHE22, POU2F1, GATA3, CLOCK, KLF6, SETDB1, TBX21, NR4A1, TAL1, TP63, HSF1, REST, SOX11, RFX1, ZNF197, ZNF24, EHF, CEBPB, TFAP2C, ADNP, POU4F2, MYNN, TEAD1, PBX2, YY1, E2F4, TBXT, CEBPG, RUNX2, TET3, TERF1, IRF4, ARID3A, ZBTB11, KLF4, NFATC1, BHLHE40, NR1H2, NR1H3, NFYA, ELK4, NFKB1, ZNF644, PGR, PAX8, HBP1, DUX4, ASCL1, JUN, PRDM14, MAZ, RELB, LEF1, NR5A2, SOX2, TWIST1, SMAD5, SREBF2, KDM5B, FOXA2, ZNF83, SOX9, POU2F2, ZNF384, ETS1, HOXB7, MBD4, GATA1, FOXM1, MEF2B, MYCN, MYB, TGIF2, KLF5, SIX2, GATA6, STAT5B, SMAD1, POU5F1, IRF2, E2F7, FOSL2, ZBTB33, TFAP4, NR3C1, DEAF1, SP1, CUX1, MEIS2, ZNF217, NFE2L2, ZNF639, ZNF750, VDR, ELF3, XBP1, ZNF165, MYC, ZBTB7A, CREB3, ZNF175, FOXJ2, SP2, RUNX1, IKZF1, OTX2, ESRRA, ESR1, JUNB, ARID2, TCF7L2, NR2F2, PROX1, LYL1, PAX5, ETV6, ELF1, GRHL2, TCF3, MAFF, PBX3, IRF3, CREB3L1, BACH2, CXXC4
